Paper: PMC12781723
Gene lists read by software from the paper's tables and supplementary files (Rummagene). Names were converted to human gene symbols, whatever the organism studied; row order is not kept.

Column: 40164_2025_739_MOESM2_ESM.pdf-8-Entry_name
Genes (43): ACACA, ACTB, ALB, DBN1, DHX36, FBH1, GTF2I, HLTF, HNRNPA1, HNRNPAB, HNRNPD, HNRNPU, HNRNPUL2, HSPH1, KRT1, KRT10, KRT14, KRT16, KRT18, KRT2, KRT5, KRT6A, KRT8, KRT9, LIMA1, MATR3, MSH2, MSH3, MTREX, MYH16, MYO1B, MYO1C, MYO1E, NUCLEOLIN, OSBPL2, PARP1, PC, PLEC, RPA1, TOP3A, UPF1, XRN2, YBX1

Column: 40164_2025_739_MOESM2_ESM.pdf-9-Entry_name
Genes (27): ALB, DHX36, H4C1, HNRNPU, HNRNPUL2, IGHMBP2, KRT1, KRT10, KRT14, KRT16, KRT2, KRT5, KRT6A, KRT9, MSH2, MVP, NUCLEOLIN, PARP1, PC, POTEF, PRSS33, SUGCT, TOP3A, TUFM, UPF1, XRN2, ZNF862
